Paper: PMC12599203
Source: Rummagene, which extracts columns of genes from supplementary tables. Genes are given as human symbols even where the study used another organism, and not in the table's order.

Column: SC-017-D5SC08143B.nxml-Table_1-Unnamed_1
Genes (7): C5 C6 C7 CPA1 C3 C2 C4A

Column: SC-017-D5SC08143B-s001.pdf-1-CPA
Genes (12): C9 C7 C6 TBL1XR1 PLAC8 SUPT20H C12orf57 C5 BBS9 C2 C3 C4A

Column: SC-017-D5SC08143B-s001.pdf-3-CPA
Genes (10): C5 POLR3H C7 C3 SUPT20H C4A C2 C12orf57 BBS9 NUCLEOLIN
